Paper: PMC10277651 (part 1 of 3)
Source: Rummagene, which extracts columns of genes from supplementary tables. Genes are given as human symbols even where the study used another organism, and not in the table's order.

Column: Table_4.xlsx-Sheet1-gene1
Caption: Click here for additional data file
Genes (1470): A1BG, ABCA2, ABCB4, ABCC2, ABCD2, ABHD14B, ABI3BP, ACAP1, ACBD7, ACCSL, ACKR3, ACP7, ACSL3, ACSM3, ACTC1, ACTN3, ACTRT3, ACVR1C, ADAD2, ADAM11, ADAMTS14, ADAMTS2, ADAMTS3, ADAMTS4, ADCY8, ADCYAP1R1, ADGRA2, ADGRB2, ADGRB3, ADGRL1, ADGRL3, ADHFE1, ADORA2A, ADPRM, ADRA1B, ADSS1, AGER, AGTR1, AKAP5, AKAP6, AKNA, AKR1B1, AKR1B15, AKR1C1, AKR1C2, AKR1C3, AKR7A3, ALDH18A1, ALDH1L2, ALDH2, ALDOC, ALKBH8, ALPK2, AMDHD2, AMIGO1, AMPD2, AMY2B, ANG, ANGPT2, ANKFN1, ANKHD1, ANKLE1, ANKRD22, ANKRD24, ANKRD33B, ANKRD6, ANKS1B, ANO4, ANO8, ANXA8, AOC2, AOC3, APOLD1, ARF4, ARFGAP1, ARG2, ARHGAP28, ARHGAP44, ARHGAP6, ARHGDIB, ARHGEF25, ARHGEF37, ARID3C, ARMC12, ARMC6, ARMCX4, ARRDC4, ARSG, ARTN, ARVCF, ASAP3, ASB5, ASIC1, ASIC3, ASNS, ASPH, ASPHD1, ASXL3, ATAD3B, ATF3, ATF4, ATP13A4, ATP1A2, ATP2A1, ATP2A3, ATP6V1G2, ATP7B, ATP8B1, ATP8B4, ATRIP, AUNIP, AURKC, AVIL, AZI2, AZIN2, B3GALT4, B3GALT5, B3GNT7, B4GALT1, BACH1, BAHCC1, BANK1, BARD1, BATF2, BBLN, BCAM, BCAS1, BCL2, BCL2L11, BCL6, BCL6B, BCO2, BEAN1, BEST3, BET1L, BEX4, BLID, BMF, BMP6, BMPER, BOLA2-SMG1P6, BRCA1, BRIP1, BRMS1, BRSK1, BST2, BTG2, BTG4, BTN3A1, BTN3A2, BTN3A3, BYSL, C11orf65, C11orf71, C11orf96, C12orf43, C1QL1, C1orf159, C1orf198, C2, C5AR2, C6orf62, CA9, CACNA1G, CADM1, CADM2, CALB2, CALHM6, CAMK2A, CAMTA2, CAPN3, CAPS2, CASP2, CASZ1, CATSPER3, CCBE1, CCDC110, CCDC121, CCDC137, CCDC138, CCDC15, CCDC170, CCDC183, CCDC190, CCDC68, CCDC81, CCDC86, CCDC87, CCDC89, CCDC9, CCL20, CCL5, CCN5, CCND1, CCNE2, CCT2, CD14, CD2, CD226, CD72, CD83, CDC25A, CDC45, CDC6, CDCA4, CDCA7, CDCP1, CDH23, CDH4, CDHR4, CDK15, CDKN1A, CDKN1B, CDKN2D, CDON, CDR2, CDS1, CEBPB, CEBPD, CELF6, CENPM, CENPS, CENPU, CEP126, CEP135, CFAP184, CFAP206, CFAP91, CFAP96, CFB, CGB7, CGN, CGNL1, CHAC1, CHAC2, CHAF1A, CHAF1B, CHAMP1, CHI3L2, CHL1, CHMP6, CHPF, CHRDL1, CHRM2, CHRM3, CHRNA5, CHST1, CHST10, CHST6, CHSY3, CIMAP1B, CIMAP3, CISH, CKB, CLCF1, CLCN6, CLDN7, CLDND2, CLEC2A, CLEC2B, CLEC3B, CLEC4A, CLIC3, CLN6, CLSPN, CLVS2, CLXN, CNGB3, COA3, COA7, COG6, COL11A1, COL19A1, COL1A2, COL28A1, COL3A1, COL4A4, COL5A3, COL9A2, COLEC10, CORO2A, COX20, CPN2, CPNE4, CPZ, CRABP1, CRB1, CRB2, CREB3L3, CRELD1, CRYAB, CRYM, CSDC2, CSF3, CSGALNACT1, CSRP2, CSTF2, CT45A1, CTF1, CTH, CTNNA2, CTNS, CTPS1, CTSO, CTXN1, CUL7, CXCL14, CXCL2, CXCL3, CYB5D1, CYGB, CYP11A1, CYP19A1, CYP1B1, CYP27C1, CYRIA, CYTIP, DAB2, DACH1, DACT1, DACT3, DAZL, DBP, DCLK2, DCLRE1A, DCLRE1B, DCN, DCT, DCTPP1, DDIAS, DDIT3, DDIT4, DDIT4L, DDX20, DDX28, DDX31, DDX39A, DDX51, DDX52, DDX55, DDX56, DEDD2, DENND2A, DENND3, DEPP1, DERL3, DGAT2, DGCR8, DGKB, DHCR24, DHCR7, DHODH, DHRS1, DHRS12, DHX34, DHX37, DIRAS1, DIRAS2, DISP2, DKK1, DKK3, DLG2, DLG4, DLL1, DLX1, DLX2, DLX3, DMC1, DMGDH, DMKN, DNAH10, DNAI1, DNAI7, DNAJC1, DNAJC9, DNASE1L2, DNHD1, DNM3, DOK2, DOK3, DORIP1, DOT1L, DPYSL4, DRAXIN, DRC2, DRC8, DRD4, DRGX, DSCC1, DTL, DUS3L, DUSP1, DUSP6, DUSP8, DYNAP, DYNLT5, E2F2, E2F8, EBI3, ECM2, EDA, EDNRB, EEF1A2, EEF1AKMT3, EEF2KMT, EFNA3, EGF, EGLN3, EGR2, EHD1, EHF, EIF2AK3, EIF3CL, EIF4A2, ELAC1, ELANE, ELL2, ELL3, ELOVL5, EMILIN1, ENC1, ENHO, ENPP2, EPB41, EPGN, EPHA5, EPHA7, EPHB3, ERBB3, ERBB4, ERCC6L, EREG, ERG, ERMN, ERO1B, ESCO2, ESM1, ESRRB, ESYT3, ETS1, EVI2B, EVL, EXD3, EXO1, EXOSC2, EXOSC4, F11R, F2RL2, FABP3, FADS2, FAIM2, FAM111B, FAM114A1, FAM117A, FAM124A, FAM131C, FAM133A, FAM167B, FAM169A, FAM186B, FAM193B, FAM194C, FAM219A, FAM222A, FAM228A, FAM229A, FAM53A, FAM8A1, FANCB, FANCM, FASN, FAXDC2, FBLN2, FBXL15, FBXL16, FBXL8, FBXO10, FBXO2, FBXO24, FBXO28, FBXO32, FBXW12, FCGR2A, FCRLA, FDFT1, FEN1, FERRY3, FGD3, FGF11, FGF12, FHIT, FIBCD1, FICD, FIRRM, FKBP7, FLVCR2, FOSB, FOSL1, FOXH1, FOXN3, FOXO1, FOXO4, FOXRED2, FPR2, FRAS1, FRMD7, FRY, FSAF1, FTSJ3, FXN, FXYD1, FXYD7, FZD1, G0S2, GAB2, GABARAPL1, GABRA2, GABRB1, GABRR2, GADL1, GALNT15, GARIN1A, GARNL3, GAS1, GAS2, GATA3, GATM, GBP2, GBP4, GBP5, GCGR, GCKR, GDF15, GDPD2, GDPGP1, GEMIN4, GEMIN5, GEN1, GFPT1, GGT5, GINS1, GINS2, GINS3, GINS4, GIP, GIPR, GJA1, GJD3, GLI1, GLMN, GMNC, GNAO1, GNG8, GOLGA2, GOLGA8G, GOLT1B, GPATCH4, GPC6, GPCPD1, GPM6A, GPR150, GPR155, GPR173, GPR75, GPRC5A, GPRC5B, GPRIN3, GRB7, GRHL1, GRID2, GRIK1, GRIK2, GRIN2A, GRIP2, GRM1, GRM8, GRWD1, GSDMB, GSG1, GSTA4, GSTO2, GTF2H1, GUCA1B, GXYLT2, H1-0, H1-10, H2BC21, HAND2, HAPLN3, HAS3, HAUS8, HBEGF, HBP1, HCFC1R1, HDAC5, HDGFL1, HEATR3, HEATR5A, HECA, HELLS, HERPUD1, HES1, HES7, HEY1, HGH1, HHAT, HID1, HIF1A, HILPDA, HIVEP3, HK2, HLF, HLX, HMCN1, HMGCR, HMGCS1, HNRNPM, HOPX, HOXC9, HR, HRH4, HS3ST5, HSD11B1, HSD11B1L, HSP90B1, HSPA2, HSPA5, HSPB3, HSPG2, HYAL1, IBA57, ICAM5, ID1, IDH2, IDI1, IER3, IFI27, IFIT3, IFITM1, IFT20, IGDCC4, IGFBP5, IGIP, IL15, IL1B, IL1R1, IL1RN, IL21R, IL24, IL33, IL36R, IL4I1, IMP3, IMPA2, INAFM1, ING1, ING4, INHBA, INHBE, INKA2, INMT, INPP5D, INSIG1, INTS9, IRAG1, IRAK3, IRF5, ISYNA1, ITGA10, ITPRIPL1, JAG2, JAK3, JAM2, JMY, JUND, KALRN, KAZALD1, KBTBD11, KCNAB2, KCNAB3, KCNC3, KCND1, KCND2, KCNE4, KCNH7, KCNH8, KCNIP2, KCNIP4, KCNJ3, KCNJ9, KCNK2, KCNMB4, KCNN3, KCNQ4, KCNT2, KDELR2, KDELR3, KDM7A, KDR, KHK, KIAA1755, KIF24, KIF5A, KIFC2, KIZ, KLC4, KLF11, KLF17, KLF2, KLF8, KLF9, KLHDC7B, KLHL21, KLHL24, KLKB1, KLRC1, KLRC3, KLRC4, KLRC4-KLRK1, KPNA7, KRABD1, KRT14, KRT15, KRT16, KRT34, KRT75, KRT8, KYAT1, L3MBTL1, L3MBTL2, L3MBTL4, LAMB2, LAMB3, LANCL2, LAYN, LBH, LCA5, LCMT2, LCT, LDAF1, LDB2, LDB3, LDHD, LEKR1, LENG8, LEPR, LGSN, LHX9, LIN9, LINGO2, LIPC, LIPE, LIPG, LMAN1, LMCD1, LMF1, LMO3, LMO4, LMOD1, LMTK3, LNP1, LOC102723996, LONRF2, LONRF3, LOX, LOXL4, LPAR1, LPAR4, LRAT, LRP1B, LRRC1, LRRC3C, LRRC4, LRRC46, LRRC4B, LRRC70, LRRC74B, LRRTM3, LSAMP, LSG1, LSMEM1, LSP1, LTBP2, LUM, LURAP1L, LUZP2, LVRN, LY6G5B, LY6G5C, LYAR, LYPD3, LYRM9, MACROD1, MACROD2, MAD2L1BP, MAF, MAGEA3, MAGED1, MAGEH1, MAK16, MAML3, MANEAL, MAOA, MAP2, MAP3K8, MAPK13, MAPT, MARCHF4, MAST1, MATN2, MB, MBNL2, MCEE, MCL1, MCM10, MCM2, MCM3, MCM4, MCM5, MCM7, MDGA2, MDM2, MEAK7, MED17, MED8, MEF2C, MEGF10, MEGF6, MELTF, MEPE, MEX3B, MGARP, MILR1, MINAR1, MINDY4, MISP3, MKNK2, MLXIPL, MMACHC, MMP28, MPHOSPH6, MRAP, MRM2, MRPL1, MRTO4, MSC, MSH2, MSMO1, MT1M, MTBP, MTERF1, MTFR2, MTHFD2, MTSS1, MTUS1, MTUS2, MUC1, MVB12B, MVD, MXI1, MXRA8, MYBPH, MYH11, MYLK2, MYO7B, MYOZ2, N4BP2L1, NAALADL2, NADK2, NAMPT, NAPRT, NAT10, NAT14, NAT16, NAV3, NBAS, NCAM2, NCAPG, NCOA5, NDNF, NEBL, NECAB2, NFE2, NFIL3, NFKB2, NFKBIB, NFRKB, NHSL1, NINL, NIP7, NKPD1, NKX3-1, NLN, NMB, NME5, NME9, NNMT, NOL11, NOL4, NOL8, NOL9, NOP14, NOP16, NOP2, NOP53, NOP56, NOTCH3, NOTUM, NPR3, NR0B1, NR4A1, NR4A2, NR4A3, NR5A2, NRCAM, NRG3, NRN1, NRP2, NRROS, NSUN2, NSUN5, NT5DC4, NT5M, NTNG2, NUDT14, NUDT18, NUFIP1, NUP35, NUTM2D, NXN, NXNL2, NXPH3, NXPH4, NYAP1, ODC1, OGFRL1, OIP5, OPN4, OR2AE1, ORC1, ORC5, ORC6, OSBPL7, OSCAR, OTOGL, OTUD6B, OVGP1, OXGR1, P3H2, P4HA1, P4HA2, PADI1, PAFAH2, PAK1IP1, PAK6, PALB2, PALM2AKAP2, PANX2, PAPPA2, PAPSS2, PAQR6, PAQR9, PASK, PATJ, PAXX, PBDC1, PBX1, PC, PCBD2, PCBP3, PCDH10, PCDH15, PCDH18, PCDHGA5, PCED1A, PCED1B, PCK2, PCSK4, PCSK5, PDCD4, PDCL3, PDE12, PDE4A, PDGFRA, PDGFRB, PDIA5, PDK4, PDRG1, PDSS1, PDZD7, PELI1, PELI2, PER1, PFAS, PGBD5, PGM2L1, PGM3, PGRMC2, PHGDH, PHLPP2, PHYHIP, PI3, PIANP, PIGZ, PIK3C2B, PIK3IP1, PIM1, PINX1, PIP5KL1, PIPOX, PIR, PKD1L2, PLAC8L1, PLAT, PLAU, PLCD4, PLCE1, PLCXD2, PLD1, PLD6, PLEKHF1, PLEKHH1, PLIN1, PLPP3, PLPP7, PLPPR3, PLXNA3, PLXND1, PNCK, PNKD, PNO1, PNRC1, POFUT2, POLR1A, POLR1B, POLR1G, POLR3B, POLR3D, POU2F2, POU2F3, PPARGC1B, PPCDC, PPFIA3, PPIL1, PPL, PPM1J, PPM1K, PPM1L, PPP1R10, PPP1R13L, PPP1R3E, PPP1R9A, PPP4R4, PRICKLE4, PRIM1, PRKG1, PRMT6, PROK2, PRPH, PRR36, PRRC1, PRRT1, PRSS35, PRSS53, PRX, PSAT1, PSD2, PSD4, PSMC3IP, PSME3, PSTPIP2, PTCH1, PTGER3, PTGER4, PTGFR, PTGIR, PTGS2, PTP4A3, PTPRF, PTPRH, PTPRN, PUS1, PYCR1, QPCTL, QRICH2, RAB17, RAB26, RAB33A, RAB37, RAB3A, RAB3IL1, RAB42, RABEP2, RAC3, RAD51AP2, RAD51C, RALGPS1, RALYL, RANBP3L, RAPGEF4, RASA4, RASEF, RASGEF1B, RASSF4, RBL1, RBM24, RBM38, RBM44, RBM46, RBMS3, RBMXL2, RCAN1, RCN3, RDH16, RDM1, REEP1, REEP6, REM2, REPS2, RFLNB, RFTN2, RGPD8, RGS10, RGS14, RHBDL1, RHBDL2, RIMBP3, RINL, RIOX1, RNASE1, RNASE4, RND2, RND3, RNF122, RNF150, RNF175, RNF183, RNF208, RNF44, RNFT2, RORB, RORC, RPAP2, RPF2, RPS6KA2, RPS6KA5, RPUSD1, RRP1, RRP15, RRP36, RRP9, RRS1, RSPH9, RSPO3, RSRP1, RTBDN, RTN2, RUBCNL, RUMY3, RUSF1, RYR2, S100A4, S1PR2, SAMD14, SAP25, SAT1, SAXO4, SCARF2, SCD, SCG2, SCLY, SCN1A, SCN9A, SEC23A, SEC24A, SELENBP1, SEMA3B, SEMA3F, SEMA4A, SEMA4G, SEMA5A, SEMA6B, SEPTIN1, SERF1B, SERPINA1, SERPINB2, SERPINB3, SERPINB4, SERPINB8, SERPIND1, SERPINH1, SERTAD1, SESN3, SETMAR, SFR1, SFRP2, SFRP4, SGCG, SGK2, SGTB, SH2B3, SH2D3C, SH3YL1, SHBG, SHC2, SHISAL1, SIAH2, SIDT1, SIM1, SIX4, SKA3, SKP2, SLC12A7, SLC12A8, SLC14A2, SLC15A2, SLC16A10, SLC16A6, SLC16A7, SLC17A5, SLC1A1, SLC1A2, SLC1A5, SLC22A1, SLC22A17, SLC25A19, SLC26A9, SLC27A1, SLC29A2, SLC29A4, SLC2A12, SLC2A13, SLC2A3, SLC2A4, SLC33A2, SLC35F1, SLC35G1, SLC36A1, SLC38A4, SLC39A2, SLC43A1, SLC48A1, SLC4A10, SLC4A9, SLC5A12, SLC5A3, SLC67A1, SLC6A12, SLC6A6, SLC6A7, SLC6A9, SLC7A11, SLC7A5, SLC7A7, SLC9A5, SLCO2B1, SLIT3, SLITRK3, SLX1B, SMIM14, SMOX, SMTN, SMTNL2, SNAI1, SNAI2, SNCA, SNCG, SOAT2, SOD2, SOWAHB, SOX15, SP140, SPACDR, SPAG4, SPARC, SPATA4, SPDYA, SPHK1, SPINT2, SPOCK2, SPOCK3, SPRY4, SPTBN2, SPTBN4, SQLE, SREBF2, SRGAP2B, SRGAP3, SRPX2, SRRT, SRSF2, SSBP2, SSTR3, ST6GALNAC3, ST8SIA1, ST8SIA4, STAC2, STAR, STARD4, STARD5, STAT4, STAT5A, STING1, STON1, STX1A, STXBP2, STXBP5L, STXBP6, SURF2, SYCE1L, SYCE2, SYCP2, SYN2, SYNDIG1, SYT13, SYT7, TACSTD2, TAFA1, TAFA3, TAGLN, TAMALIN, TAS2R1, TAS2R19, TAS2R3, TAS2R31, TBC1D3L, TBC1D8B, TBCEL, TBX19, TBX6, TCEA2, TCF21, TCF7, TCIM, TEDC2, TEKT5, TEKTIP1, TENM2, TENT5B, TENT5C, TESK2, TEX10, TF, TFAP2A, TFAP2E, TFAP4, TGFB2, TGFB3, TGFBRAP1, THEMIS2, TICRR, TIGAR, TIGIT, TIMP3, TIPIN, TKT, TLE6, TLR3, TM4SF1, TMC1, TMEM119, TMEM129, TMEM132B, TMEM150C, TMEM151A, TMEM163, TMEM178A, TMEM200B, TMEM214, TMEM216, TMEM39A, TMEM59L, TMEM79, TMEM86B, TMEM8B, TMOD1, TMPRSS15, TMT1A, TNFAIP6, TNFRSF12A, TNFRSF9, TNFSF10, TNFSF13B, TNIP3, TNNI3, TOE1, TOGARAM2, TOR4A, TP53I3, TP63, TPD52L1, TPST2, TRABD2B, TRAPPC9, TRIB3, TRIM16, TRIM26, TRIM69, TRIM7, TRMT1, TRMT61A, TRNP1, TRPV1, TSC22D3, TSEN2, TSHZ2, TSLP, TSPAN1, TSPAN13, TSPAN15, TSPAN32, TSPOAP1, TSSK3, TTC3, TTC32, TUB, TUSC3, TVP23A, TWIST1, TXNIP, UBE2V1, UBR7, UCN2, UGT2B4, UHRF1, ULK1, UMPS, UNC5B, UNC5C, UNC5CL, UPB1, UPF3B, URB2, UTP14A, UTP15, UTS2, VAMP1, VCAM1, VMA12, VMAC, VNN1, VSIG8, VWA3B, VWCE, VWF, WDCP, WDR62, WDR73, WDR76, WDR77, WIPI1, WNT10B, WNT2B, WNT7B, WTAP, XBP1, XDH, XKR3, ZC3H12A, ZC3H4, ZC3H6, ZC3HAV1L, ZCCHC7, ZFC3H1, ZFP36L1, ZMAT1, ZNF232, ZNF268, ZNF367, ZNF524

Column: Table_4.xlsx-Sheet1-gene2
Caption: Click here for additional data file
Genes (1523): ABCB4, ABCC2, ABCD2, ACBD7, ACP7, ACSL3, ACSM3, ACTC1, ACTN3, ACTRT3, ACVR1C, ADAM11, ADAMTS14, ADAMTS2, ADAMTS3, ADAMTS4, ADCY8, ADCYAP1R1, ADGRA2, ADGRB2, ADGRB3, ADGRL1, ADGRL3, ADHFE1, ADORA2A, ADRA1B, ADSS1, AGER, AGTR1, AKAP5, AKAP6, AKNA, AKR1B1, AKR1B15, AKR1C1, AKR1C2, AKR1C3, AKR7A3, ALDH18A1, ALDH1L2, ALDH2, ALDOC, ALKBH8, ALPK2, AMDHD2, AMIGO1, AMPD2, AMY2B, ANG, ANGPT2, ANKHD1, ANKLE1, ANKRD22, ANKRD24, ANKRD6, ANKS1B, ANO8, ANXA8, AOC2, AOC3, APOLD1, ARF4, ARFGAP1, ARG2, ARHGAP28, ARHGAP6, ARHGDIB, ARHGEF25, ARHGEF37, ARID3C, ARMC12, ARMC6, ARRDC4, ARSG, ARTN, ARVCF, ASAP3, ASB5, ASIC1, ASIC3, ASNS, ASPH, ASPHD1, ASXL3, ATAD3B, ATF3, ATF4, ATP13A4, ATP1A2, ATP2A1, ATP2A3, ATP6V1G2, ATP7B, ATP8B1, ATP8B4, AURKC, AVIL, AZI2, AZIN2, B3GALT5, B3GNT7, B4GALT1, BACH1, BAHCC1, BANK1, BARD1, BATF2, BBLN, BCAM, BCAS1, BCL2, BCL2L11, BCL6, BCL6B, BCO2, BEAN1, BEST3, BET1L, BEX4, BLID, BMF, BMP6, BMPER, BOLA2-SMG1P6, BRCA1, BRIP1, BRMS1, BRSK1, BST2, BTG2, BTG4, BTN3A1, BTN3A2, BTN3A3, BYSL, C11orf71, C11orf96, C12orf43, C1QL1, C1orf159, C1orf198, C2, C5AR2, C6orf62, CA9, CACNA1G, CADM1, CADM2, CALB2, CALHM6, CAMK2A, CAMTA2, CAPN3, CAPS2, CASP2, CASZ1, CATSPER3, CCBE1, CCDC110, CCDC137, CCDC15, CCDC170, CCDC183, CCDC68, CCDC81, CCDC86, CCDC89, CCDC9, CCL20, CCL5, CCN5, CCND1, CCNE2, CCT2, CD14, CD2, CD226, CD72, CD83, CDC25A, CDC45, CDC6, CDCA4, CDCA7, CDCP1, CDH23, CDH4, CDHR4, CDK15, CDKN1A, CDKN1B, CDKN2D, CDON, CDR2, CDS1, CEBPB, CEBPD, CELF6, CENPM, CENPS, CENPU, CEP126, CEP135, CFAP184, CFAP206, CFAP91, CFB, CGB7, CGN, CGNL1, CHAC1, CHAC2, CHAF1A, CHAF1B, CHAMP1, CHI3L2, CHL1, CHMP6, CHPF, CHRDL1, CHRM2, CHRM3, CHRNA5, CHST1, CHST10, CHST6, CHSY3, CIMAP1B, CIMAP3, CISH, CKB, CLCF1, CLCN6, CLDN7, CLDND2, CLEC2A, CLEC2B, CLEC3B, CLEC4A, CLIC3, CLN6, CLSPN, CLVS2, CLXN, CNGB3, COA3, COA7, COG6, COL11A1, COL19A1, COL1A2, COL28A1, COL3A1, COL4A4, COL5A3, COL9A2, COLEC10, CORO2A, COX20, CPN2, CPNE4, CPZ, CRABP1, CRB1, CRB2, CREB3L3, CRELD1, CRYAB, CRYM, CSDC2, CSF3, CSGALNACT1, CSRP2, CSTF2, CT45A1, CTF1, CTH, CTNNA2, CTNS, CTPS1, CTSO, CTXN1, CUL7, CXCL14, CXCL2, CXCL3, CYB5D1, CYGB, CYP11A1, CYP19A1, CYP1B1, CYP27C1, CYRIA, CYTIP, DAB2, DACH1, DACT1, DACT3, DAZL, DBP, DCLK2, DCLRE1A, DCLRE1B, DCN, DCT, DCTPP1, DDIAS, DDIT3, DDIT4, DDIT4L, DDX20, DDX28, DDX31, DDX39A, DDX51, DDX52, DDX55, DDX56, DEDD2, DENND2A, DENND3, DEPP1, DERL3, DGAT2, DGCR8, DGKB, DHCR24, DHCR7, DHODH, DHRS1, DHRS12, DHX34, DHX37, DIRAS1, DIRAS2, DISP2, DKK1, DKK3, DLG2, DLG4, DLL1, DLX1, DLX2, DLX3, DMC1, DMGDH, DMKN, DNAH10, DNAI1, DNAI7, DNAJC1, DNAJC9, DNASE1L2, DNHD1, DNM3, DOK2, DOK3, DOT1L, DPYSL4, DRAXIN, DRC2, DRC8, DRD4, DRGX, DSCC1, DTL, DUS3L, DUSP1, DUSP6, DUSP8, DYNAP, DYNLT5, E2F2, E2F8, EBI3, ECM2, EDA, EDNRB, EEF1A2, EEF1AKMT3, EEF2KMT, EFNA3, EGF, EGLN3, EGR2, EHD1, EHF, EIF2AK3, EIF3CL, EIF4A2, ELAC1, ELANE, ELL2, ELL3, ELOVL5, EMILIN1, ENC1, ENHO, ENPP2, EPB41, EPGN, EPHA5, EPHA7, EPHB3, ERBB3, ERBB4, ERCC6L, EREG, ERG, ERMN, ERO1B, ESCO2, ESM1, ESRRB, ESYT3, ETS1, EVI2B, EVL, EXD3, EXO1, EXOSC2, EXOSC4, F11R, F2RL2, FABP3, FADS2, FAIM2, FAM111B, FAM114A1, FAM117A, FAM124A, FAM131C, FAM133A, FAM167B, FAM169A, FAM186B, FAM193B, FAM194C, FAM219A, FAM222A, FAM53A, FAM8A1, FANCB, FANCM, FASN, FAXDC2, FBLN2, FBXL15, FBXL16, FBXL8, FBXO10, FBXO2, FBXO24, FBXO28, FBXO32, FBXW12, FCGR2A, FCRLA, FDFT1, FEN1, FERRY3, FGD3, FGF11, FGF12, FHIT, FIBCD1, FICD, FIRRM, FKBP7, FLVCR2, FOSB, FOSL1, FOXH1, FOXN3, FOXO1, FOXO4, FOXRED2, FPR2, FRAS1, FRMD7, FRY, FTSJ3, FXN, FXYD1, FXYD7, FZD1, G0S2, GAB2, GABARAPL1, GABRA2, GABRB1, GABRR2, GADL1, GALNT15, GARNL3, GAS1, GAS2, GATA3, GATM, GBP2, GBP4, GBP5, GCGR, GCKR, GDF15, GDPD2, GDPGP1, GEMIN4, GEMIN5, GEN1, GFPT1, GGT5, GINS1, GINS2, GINS3, GINS4, GIP, GIPR, GJA1, GJD3, GLI1, GLMN, GMNC, GNAO1, GNG8, GOLGA2, GOLGA8G, GOLGA8N, GOLGA8R, GOLT1B, GPATCH4, GPC6, GPCPD1, GPM6A, GPR150, GPR155, GPR173, GPR75, GPRC5A, GPRC5B, GPRIN3, GRB7, GRHL1, GRID2, GRIK1, GRIK2, GRIN2A, GRIP2, GRM1, GRM8, GRWD1, GSDMB, GSG1, GSTA4, GSTO2, GTF2H1, GUCA1B, GXYLT2, H1-0, H1-10, H2BC21, HAND2, HAPLN3, HAS3, HAUS8, HBEGF, HBP1, HDAC5, HDGFL1, HEATR3, HEATR5A, HECA, HELLS, HERPUD1, HES1, HES7, HEY1, HGH1, HHAT, HID1, HIF1A, HILPDA, HIVEP3, HK2, HLF, HLX, HMCN1, HMGCR, HMGCS1, HNRNPM, HOPX, HOXC9, HR, HRH4, HS3ST5, HSD11B1, HSD11B1L, HSP90B1, HSPA2, HSPA5, HSPB3, HSPG2, HYAL1, IBA57, ICAM5, ID1, IDH2, IDI1, IER3, IFI27, IFIT3, IFITM1, IFT20, IGDCC4, IGFBP5, IGIP, IL15, IL1B, IL1R1, IL1RN, IL21R, IL24, IL33, IL36R, IL4I1, IMP3, IMPA2, ING1, ING4, INHBA, INHBE, INKA2, INMT, INPP5D, INSIG1, INTS9, IRAG1, IRAK3, IRF5, ISYNA1, ITGA10, ITPRIPL1, JAG2, JAK3, JAM2, JMY, JUND, KALRN, KAZALD1, KBTBD11, KCNAB2, KCNAB3, KCNC3, KCND1, KCND2, KCNE4, KCNH7, KCNH8, KCNIP2, KCNIP4, KCNJ3, KCNJ9, KCNK2, KCNMB4, KCNN3, KCNQ4, KCNT2, KDELR2, KDELR3, KDM7A, KDR, KHK, KIAA1755, KIF24, KIF5A, KIFC2, KIZ, KLC4, KLF11, KLF17, KLF2, KLF8, KLF9, KLHDC7B, KLHL21, KLHL24, KLKB1, KLRC1, KLRC3, KLRC4, KLRC4-KLRK1, KPNA7, KRABD1, KRT14, KRT15, KRT16, KRT34, KRT75, KRT8, KYAT1, L3MBTL1, L3MBTL2, L3MBTL4, LAMB2, LAMB3, LANCL2, LAYN, LBH, LCA5, LCMT2, LCT, LDAF1, LDB2, LDB3, LDHD, LEKR1, LENG8, LEPR, LGSN, LHX9, LIN9, LINGO2, LIPC, LIPE, LIPG, LMAN1, LMCD1, LMF1, LMO3, LMO4, LMOD1, LMTK3, LNP1, LOC102723996, LONRF2, LONRF3, LOX, LOXL4, LPAR1, LPAR4, LRAT, LRP1B, LRRC1, LRRC3C, LRRC4, LRRC46, LRRC4B, LRRC70, LRRC74B, LRRTM3, LSAMP, LSG1, LSMEM1, LSP1, LTBP2, LUM, LURAP1L, LUZP2, LVRN, LY6G5B, LY6G5C, LYAR, LYPD3, LYRM9, MACROD1, MACROD2, MAD2L1BP, MAF, MAGEA3, MAGED1, MAGEH1, MAK16, MAML3, MANEAL, MAOA, MAP2, MAP3K8, MAPK13, MAPT, MARCHF4, MAST1, MATN2, MB, MBNL2, MCEE, MCL1, MCM10, MCM2, MCM3, MCM4, MCM5, MCM7, MDGA2, MDM2, MEAK7, MED17, MED8, MEF2C, MEGF10, MEGF6, MELTF, MEPE, MEX3B, MGARP, MILR1, MINAR1, MINDY4, MISP3, MKNK2, MLXIPL, MMACHC, MMP28, MPHOSPH6, MRAP, MRM2, MRPL1, MRTO4, MSC, MSH2, MSMO1, MT1M, MTBP, MTERF1, MTFR2, MTHFD2, MTSS1, MTUS1, MTUS2, MUC1, MVB12B, MVD, MXI1, MXRA8, MYBPH, MYH11, MYLK2, MYO7B, MYOZ2, N4BP2L1, NAALADL2, NADK2, NAMPT, NAPRT, NAT10, NAT14, NAT16, NAV3, NBAS, NCAM2, NCAPG, NCOA5, NDNF, NEBL, NECAB2, NFE2, NFIL3, NFKB2, NFKBIB, NFRKB, NHSL1, NINL, NIP7, NKPD1, NKX3-1, NLN, NMB, NME5, NME9, NNMT, NOL11, NOL4, NOL8, NOL9, NOP14, NOP16, NOP2, NOP53, NOP56, NOTCH3, NOTUM, NPIPB15, NPR3, NR0B1, NR4A1, NR4A2, NR4A3, NR5A2, NRCAM, NRG3, NRN1, NRP2, NRROS, NSUN2, NSUN5, NT5DC4, NT5M, NTNG2, NUDT14, NUDT18, NUFIP1, NUP35, NXN, NXNL2, NXPH3, NXPH4, NYAP1, ODC1, OGFRL1, OIP5, OPN4, OR2AE1, ORC1, ORC5, ORC6, OSBPL7, OSCAR, OTOGL, OTUD6B, OVGP1, OXGR1, P3H2, P4HA1, P4HA2, PADI1, PAFAH2, PAK1IP1, PAK6, PALB2, PALM2AKAP2, PANX2, PAPPA2, PAPSS2, PAQR6, PAQR9, PASK, PATJ, PAXX, PBDC1, PBX1, PC, PCBD2, PCBP3, PCDH10, PCDH15, PCDH18, PCDHGA5, PCED1A, PCED1B, PCK2, PCSK4, PCSK5, PDCD4, PDCL3, PDE12, PDE4A, PDGFRA, PDGFRB, PDIA5, PDK4, PDRG1, PDSS1, PDZD7, PELI1, PELI2, PER1, PFAS, PGBD5, PGM2L1, PGM3, PGRMC2, PHGDH, PHLPP2, PHYHIP, PI3, PIANP, PIGZ, PIK3C2B, PIK3IP1, PIM1, PINX1, PIP5KL1, PIPOX, PIR, PKD1L2, PLAC8L1, PLAT, PLAU, PLCD4, PLCE1, PLCXD2, PLD1, PLD6, PLEKHF1, PLEKHH1, PLIN1, PLPP3, PLPP7, PLPPR3, PLXNA3, PLXND1, PNCK, PNKD, PNO1, PNRC1, POFUT2, POLR1A, POLR1B, POLR1G, POLR3B, POLR3D, POU2F2, POU2F3, PPARGC1B, PPCDC, PPFIA3, PPIL1, PPL, PPM1J, PPM1K, PPM1L, PPP1R10, PPP1R13L, PPP1R3E, PPP1R9A, PPP4R4, PRICKLE4, PRIM1, PRKG1, PRMT6, PROB1, PROK2, PRPH, PRR36, PRRC1, PRRT1, PRSS35, PRSS53, PRX, PSAT1, PSD2, PSD4, PSMC3IP, PSME3, PSTPIP2, PTCH1, PTGER3, PTGER4, PTGFR, PTGIR, PTGS2, PTP4A3, PTPRF, PTPRH, PTPRN, PUS1, PYCR1, QPCTL, QRICH2, RAB17, RAB26, RAB33A, RAB37, RAB3A, RAB3IL1, RAB42, RABEP2, RAC3, RAD51AP2, RAD51C, RALGPS1, RALYL, RANBP3L, RAPGEF4, RASA4, RASEF, RASGEF1B, RASSF4, RBL1, RBM24, RBM38, RBM44, RBM46, RBMS3, RBMXL2, RCAN1, RCN3, RDH16, RDM1, REEP1, REEP6, REM2, REP15, REPS2, RFLNB, RFTN2, RGPD8, RGS10, RGS14, RHBDL1, RHBDL2, RIMBP3, RINL, RIOX1, RNASE1, RNASE4, RND2, RND3, RNF122, RNF150, RNF175, RNF183, RNF208, RNF44, RNFT2, RORB, RORC, RPAP2, RPF2, RPS6KA2, RPS6KA5, RPUSD1, RRP1, RRP15, RRP36, RRP9, RRS1, RSPH9, RSPO3, RSRP1, RTBDN, RTN2, RUBCNL, RUMY3, RUSF1, RYR2, S100A4, S1PR2, SAMD14, SAMD15, SAP25, SAT1, SAXO4, SAXO5, SCARF2, SCD, SCG2, SCLY, SCN1A, SCN9A, SEC23A, SEC24A, SELENBP1, SELENOM, SEMA3B, SEMA3F, SEMA4A, SEMA4G, SEMA5A, SEMA6B, SEPTIN1, SERF1B, SERPINA1, SERPINB2, SERPINB3, SERPINB4, SERPINB8, SERPIND1, SERPINH1, SERTAD1, SESN3, SETMAR, SFR1, SFRP2, SFRP4, SGCG, SGK2, SGTB, SH2B3, SH2D3C, SH3YL1, SHBG, SHC2, SHISAL1, SHLD3, SIAH2, SIDT1, SIM1, SIX4, SKA3, SKP2, SLC12A7, SLC12A8, SLC14A2, SLC15A2, SLC16A10, SLC16A6, SLC16A7, SLC17A5, SLC1A1, SLC1A2, SLC1A5, SLC22A1, SLC22A17, SLC25A19, SLC26A9, SLC27A1, SLC29A2, SLC29A4, SLC2A12, SLC2A13, SLC2A3, SLC2A4, SLC33A2, SLC35F1, SLC35G1, SLC36A1, SLC38A4, SLC39A2, SLC43A1, SLC48A1, SLC4A10, SLC4A9, SLC5A12, SLC5A3, SLC67A1, SLC6A12, SLC6A6, SLC6A7, SLC6A9, SLC7A11, SLC7A5, SLC7A7, SLC9A5, SLCO2B1, SLIT3, SLITRK3, SLX1B, SMIM14, SMOX, SMTN, SMTNL2, SNAI1, SNAI2, SNCA, SNCG, SOAT2, SOD2, SOWAHB, SOX15, SP140, SPAG4, SPARC, SPATA4, SPATS1, SPDYA, SPHK1, SPINT2, SPOCK2, SPOCK3, SPRY4, SPTBN2, SPTBN4, SQLE, SREBF2, SRGAP2B, SRGAP3, SRPX2, SRRD, SRRT, SRSF2, SSBP2, SSTR3, ST6GALNAC3, ST8SIA1, ST8SIA4, STAC2, STAR, STARD4, STARD5, STAT4, STAT5A, STING1, STKLD1, STON1, STX1A, STXBP2, STXBP5L, STXBP6, SURF2, SYCE1L, SYCE2, SYCP2, SYCP2L, SYN2, SYNDIG1, SYT13, SYT7, TACSTD2, TAFA1, TAFA3, TAGLN, TAMALIN, TAS2R1, TAS2R19, TAS2R3, TAS2R31, TBC1D3L, TBC1D8B, TBCEL, TBX19, TBX6, TCEA2, TCF21, TCF7, TCIM, TCP11L2, TEDC2, TEKT5, TENM2, TENT5B, TENT5C, TESK2, TEX10, TEX19, TF, TFAP2A, TFAP2E, TFAP4, TGFB2, TGFB3, TGFBRAP1, THEMIS2, TICRR, TIGAR, TIGIT, TIMP3, TIPIN, TKT, TLCD5, TLE6, TLR3, TM4SF1, TMC1, TMEM119, TMEM129, TMEM132B, TMEM143, TMEM150C, TMEM151A, TMEM163, TMEM178A, TMEM200B, TMEM214, TMEM216, TMEM243, TMEM263, TMEM39A, TMEM45A, TMEM59L, TMEM79, TMEM81, TMEM86B, TMEM8B, TMOD1, TMPRSS15, TMT1A, TNFAIP6, TNFRSF12A, TNFRSF9, TNFSF10, TNFSF13B, TNIP3, TNNI3, TOE1, TOGARAM2, TOR4A, TP53I3, TP63, TPD52L1, TPST2, TRABD2B, TRAPPC14, TRAPPC9, TRIB3, TRIM16, TRIM26, TRIM69, TRIM7, TRIQK, TRMT1, TRMT61A, TRNP1, TRPV1, TSC22D3, TSEN2, TSHZ2, TSLP, TSPAN1, TSPAN13, TSPAN15, TSPAN32, TSPAN33, TSPOAP1, TSSK3, TTC23L, TTC3, TTC32, TTC39A, TUB, TULP2, TUSC3, TVP23A, TWIST1, TWNK, TXNIP, UBE2V1, UBR7, UBXN11, UCN2, UGT2B4, UHRF1, ULBP1, ULK1, UMPS, UNC5B, UNC5C, UNC5CL, UPB1, UPF3B, URB2, UTP14A, UTP15, UTP20, UTS2, VAMP1, VAMP2, VASN, VCAM1, VGLL3, VMA12, VMAC, VNN1, VSIG8, VSNL1, VWA3B, VWCE, VWDE, VWF, WDCP, WDR4, WDR49, WDR54, WDR62, WDR73, WDR76, WDR77, WIPI1, WNT10B, WNT2B, WNT7B, WNT9B, WTAP, XBP1, XDH, XKR3, XRCC2, XYLB, YIPF2, YPEL1, YPEL2, YPEL3, YPEL4, ZBED5, ZBTB7C, ZC2HC1C, ZC3H12A, ZC3H4, ZC3H6, ZC3HAV1L, ZCCHC7, ZDHHC24, ZFC3H1, ZFP36L1, ZMAT1, ZNF107, ZNF114, ZNF195, ZNF214, ZNF232, ZNF25, ZNF268, ZNF311, ZNF319, ZNF324B, ZNF367, ZNF37A, ZNF439, ZNF460, ZNF467, ZNF48, ZNF480, ZNF512B, ZNF524, ZNF530, ZNF550, ZNF555, ZNF599, ZNF641, ZNF710, ZNF765-ZNF761, ZNF778, ZNF786, ZNF814, ZNF836, ZNF844, ZNF860, ZNF875, ZP1, ZPLD1, ZSCAN16, ZSCAN25, ZSCAN5A, ZWINT
